Paper: PMC11627079
Source: Rummagene, which extracts columns of genes from supplementary tables. Genes are given as human symbols even where the study used another organism, and not in the table's order.

Column: peerj-12-18637-s006.docx-0-Gene; peerj-12-18637-s010.docx-0-Gene
Genes (7): CCL4, CXCR4, GUSB, HPRT1, MCL1, MYC, VCAM1
